Source: Rummagene, which extracts columns of genes from supplementary tables. Genes are given as human symbols even where the study used another organism, and not in the table's order.

Genes (32): ARHGEF1, ATXN1, BAZ2B, CARS1, CTNNA1, DDX10, DDX23, DDX46, EIF4ENIF1, EIF4G1, ESF1, HTATSF1, IPO4, L1TD1, LARP1, LONP1, NSF, PMS1, RANBP2, SART1, SEC63, SLC4A1AP, SNRNP200, STK10, SUPT6H, SUZ12, TCERG1, TDRD1, TEP1, UPF1, ZFC3H1, ZFR
Column: CNS-31-e70489-s001.xlsx-Sheet1-Unnamed_1

Paper: PMC12207318
